Gene lists read by software from the paper's tables and supplementary files (Rummagene). Names were converted to human gene symbols, whatever the organism studied; row order is not kept.

Genes (91): ACTA2, ANK2, APC, ATM, ATRX, BAG3, BARD1, BMPR1A, BRCA1, BRCA2, BRIP1, BRWD3, CBS, CDH1, CDKN2A, CFTR, CHEK2, COL3A1, CUL4B, DLG3, DNAAF2, DNAH5, DNAI1, DSP, EMD, FBN1, FBN2, FH, FLCN, GLA, GRIA3, HPRT1, KCNH2, KCNQ1, KDM5C, L1CAM, LMNA, MAOA, MAX, MECP2, MITF, MLH1, MRE11, MSH2, MSH6, MTM1, MUTYH, MYBPC3, MYH11, MYH7, MYL3, NBN, NF1, PALB2, PKP2, PLN, PMS2, PQBP1, PTEN, PTPN11, RAD50, RAD51C, RAD51D, RET, RPGR, RSPH4A, RSPH9, RYR2, SCN5A, SDHA, SDHB, SDHC, SDHD, SLC16A2, SLC2A10, SLC9A6, SMAD4, STK11, SYN1, TGFBR1, TGFBR2, TMEM127, TNNI3, TNNT2, TP53, TSC1, TSC2, TTN, TTR, UBE2A, VHL
Column: pone.0170843.s004.xlsx-S4_Table-S4_Table_ExAC_Coverage_comparison; pone.0170843.s001.xlsx-S1_Table-Unnamed_1; pone.0170843.s003.xlsx-S3_Table-S3_Table_Pathogenic_variant_position_coverage_for_100_WES_samples
Caption: total of 98.6% (n = 91,743,296) of pathogenic variants demonstrated adequate depth for detection (**S4 Table**)  ExAC coverage comparison.(XLSX)  Click here for additional data file

Paper: PMC5289469
